Paper: PMC8306006
Source: Rummagene, which extracts columns of genes from supplementary tables. Genes are given as human symbols even where the study used another organism, and not in the table's order.

Column: 12711_2021_657_MOESM15_ESM.xlsx-CHA-Unnamed_7
Caption: blocks and Fig. 7 shows the results of possible functional interactions (see Additional file **15**)  Additional file 15: Tables S20–S22. List of LRLD events with functional interactions in the Charolaise (Table S20), Limousine (Table S21) and Blonde d’Aquitaine (Table S22) breeds. STRINGdb shows the interacting proteins in each block in LRLD from the STRING database. Cattle QTL db shows the LRLD blocks with the same QTL name identified in the cattle QTL database
Genes (29): C1QL4 C2CD4C CATSPER3 CFAP54 CLEC3B CXCL10 DCDC1 DSPP ELMO1 FARSB FBXW4 FOLR2 GNL1 GPRC5C KANK1 LIMS2 LYPD8 NAPEPLD NCOA2 PAOX PCDH20 PGAP2 RPUSD2 SAP130 SGPP2 TMEM11 UBAP1 WDR3 XKR9

Column: 12711_2021_657_MOESM15_ESM.xlsx-CHA-Unnamed_8
Genes (28): ARMC10 CFAP54 CRYBG3 CXCL11 DHRS7B DMP1 DOCK8 DPCD ECHS1 ELMO2 EPHA4 EXOSC7 GPR17 HPX KIF24 LACTB2 PITX1 PRDM14 PRR3 RHOG RMDN3 SHC2 SPAG17 SRP68 SULF1 TDRD3 TROAP UGGT1

Column: 12711_2021_657_MOESM15_ESM.xlsx-BLA-Unnamed_8
Genes (23): ABHD1 ARRB1 BDKRB1 CIMAP3 CTNNA2 DCUN1D1 FGD4 FGF2 FXN GARIN5A HOMER3 HSPE1 LRCH3 MAB21L1 METAP1D PAAF1 RNF14 SLC25A33 SLC60A2 SULF1 TTLL1 WASL WIZ
